Source: Rummagene, which extracts columns of genes from supplementary tables. Genes are given as human symbols even where the study used another organism, and not in the table's order.

Genes (8): ABL1, RNF114, FEM1B, FKBP1A, KEAP1, CDK9, BRD4, DCAF16
Column: v1.xml-Table_2-Target

Paper: PMC9669245
